Paper: PMC9867777
Gene lists read by software from the paper's tables and supplementary files (Rummagene). Names were converted to human gene symbols, whatever the organism studied; row order is not kept.

Column: 41419_2022_5545_MOESM9_ESM.xlsx-Sheet1-Table_S2_Differentially_expressed_genes_between_U2OS_cells_treated_with_the_NR_modulators_and_untreated
Caption: Supplemental_Table_S2
Genes (882): IQCC, RNF44, RAPGEF4, STX3, MTCL2, LIN52, CXCL8, DCP1A, C6orf120, POU5F2, TRIB1, COX19, ZNF747, PROKR2, ZNF674, ACTR3C, TUBA3D, NOCT, STAT5A, NTF3, AREG, DHRS4L2, DDIT3, ZNF700, WDR20, RBM48, RNF43, ZNF662, NR4A3, P2RX2, CREBRF, SGMS2, ZNF48, MLPH, EIF2AK3, MPIG6B, ZNF500, TMEM203, KLF5, TADA2A, BCL6, HBP1, ASB13, CD14, HSPB8, KTI12, ST3GAL5, NRIP2, MLH3, ICOSLG, ITPRIP, CTAGE1, TRAF3, HOMEZ, PCDH9, ATXN7, MAFF, TMEM154, MYC, TNFAIP2, SMIM38, TRIM47, MED18, ZNF114, ARID5B, GPER1, ZNF850, C1GALT1C1L, ZFP69, PCDHA2, TAS2R31, SUSD2, SESN2, LRIG2, C11orf68, NCKAP5L, SAPCD1, ZNF785, NFKBIE, PLAGL2, PYGM, TTC12, SCHIP1, RNF103-CHMP3, CHMP6, RAB11FIP1, CCL20, MYADML2, ZBTB42, WNK4, ACSBG1, GAS1, MAFG, CEP76, POMT1, MED13, DLC1, NDUFV3, IL31RA, SAMTOR, MT1G, ZKSCAN4, GRHL1, TRPM3, WNT10A, FMC1-LUC7L2, COQ10B, AMOTL2, RIMBP3, DUSP10, NLGN3, FAM53C, TIGD1, ANAPC4, ZNF583, LRRC8E, CDPF1, IL18R1, ANKRD53, KLF11, ZNF626, ZNF235, ZNF135, DRC5, ZNF566, GOLGA8N, TIPARP, C11orf71, MOCS3, UTP25, SAT1, ABHD16B, SYT15, NAT16, ELL, PRR3, OXCT2, BMP4, MROH6, ZCCHC2, SETBP1, ABCB1, GRIA2, ZNF624, GIN1, MAML2, IL32, ALKBH2, RARB, KCNA2, DDIT4, SPTY2D1, C19orf81, KBTBD6, PROX1, MYL4, CERS1, DENND2A, TMEM130, PPM1L, PIAS2, EPC2, AOC2, CDC42EP4, TLCD5, SPIN2B, KDM3A, EPG5, DOCK10, KLF10, IER5, SDK2, THBS1, VIL1, NCBP2AS2, SOS1, MAP3K9, ZNF485, ERC2, SELPLG, CFAP92, TRAM1L1, SEC14L1, TIGD6, ZNF527, VCAN, SCIN, EPPK1, SLC6A6, PYCARD, KLF3, SIAH2, TRMT10B, ZNF7, EMG1, ZNF432, PPP1R15A, RHOB, KISS1, PRR19, CA5B, ARHGAP23, OSBPL7, CFAP45, HAS3, CABLES2, SOX13, BMP2K, ZNF44, HMX3, TMEM186, FOXD2, KBTBD8, ZDBF2, PDGFA, LIN54, KLHL24, HECA, AUNIP, PPM1D, NANOS1, SLC38A2, E2F8, OSER1, GLIPR1, OPRD1, CCNG2, ZNF691, YPEL5, ALKBH4, KCTD11, ELAC1, LIMS4, RORA, UQCC6, ZNF18, CCDC120, ARC, KCNJ14, ASXL2, TNFRSF9, MMP25, CECR2, ZSCAN25, WSCD1, SLC25A34, MAP10, EDN2, LOC102723713, IBA57, LATS2, PPARGC1A, RPP25L, CDK5R1, TMC6, ZNF517, FZD8, ZNF555, TLE3, LIN28B, ZNF175, U2AF1, WNT9A, ATG16L2, AOC3, PELI2, C12orf76, CCDC71, PRR9, RIT1, PTPDC1, EFHC2, LDLR, MYLIP, THNSL1, VEGFA, ZNF280A, ZNF337, SMCR8, ZNF671, PPAN-P2RY11, KLF6, TDRD10, USP51, TET3, FLCN, PER1, ERAP2, NCOA3, SOX2, IKZF2, FRRS1L, PCDH12, ELAVL2, NR1D1, SLC2A3, SLC7A6, SLC38A1, HPS6, RND3, RDH13, LY6G6C, ZBTB43, BCL3, PI4K2A, PIK3R1, ZRANB1, FNIP2, TINCR, RDH14, PALB2, RHPN2, PTPRZ1, CEBPB, BCORL1, SRSF7, BACH1, NCCRP1, FOXD4L3, ID1, MBD5, KRT75, DCUN1D3, PTGES3L, MICU3, LFNG, ACTC1, MAP3K21, FSAF1, GPRIN2, APAF1, ADRB2, C3orf80, B3GALT6, SERTAD1, TRIM38, MTNAP1, MBLAC2, MATCAP2, TEKT3, SLC1A3, JMJD1C, KDM6A, LMOD1, HOXA1, DUSP5, MXD1, WDR89, HYPK, MATN4, FEM1C, PEX39, ARID3A, DUSP2, ATOSB, TDRP, RUNX3, FAM117A, ARHGAP39, BMP8B, TUT7, TLE1, ZNF101, ICAM1, CSKMT, MFSD2A, CYS1, ZNF23, NFAT5, EGR4, ISL2, JMJD4, RPS6KA5, IL24, RUMY3, KSR2, JRKL, PARS2, MT2A, NFKBIZ, POC1B-GALNT4, C21orf91, ZNF888, SLAMF7, ZNHIT2, SPSB1, SLC41A1, GAREM1, ADAMTS1, PLEKHO2, MYO18A, DDX28, MCL1, TOPORS, SLC1A4, ZBTB5, DNAJC28, ATF3, HCFC1, GSDMB, MMP3, C2CD2L, IRGM, WDR5B, PDGFC, HUS1B, DYNLT2, MT1M, NECTIN4, RAB4B, ZBTB10, BCL10, PIGM, PMAIP1, TMEFF1, FBXO4, ZNF530, LRTM3, UQCC4, TSC22D3, GALNT3, FAXC, ZNF551, THSD1, ZNF2, HIBCH, ARID4B, RGPD6, CLDN1, BRD9, ATOSA, GRK1, LIAS, KIAA0825, KHDC4, CST6, CCDC87, ZNF609, ZNF606, SNTB1, SLC66A3, ZNF367, CPLX2, CSF1, SEC24A, ZNF19, SRCIN1, NPIPB4, KRT86, KLHL31, LRIG3, BIRC3, TEX10, HOOK1, HEXIM2, CRY1, ZNF644, CSRNP3, GDF15, KDM5B, PDGFB, DNAJB1, BCL11B, FLRT3, PIGY, PTPN5, ZNF285, SLC30A1, LURAP1L, BMAL1, ZBTB20, CCKBR, SRGAP3, LOC102723655, ZNF442, LRMDA, TMEM86B, OSCP1, TRPC3, ZNF786, PABPC5, CDC37L1, KLHL30, DCXR, PDZRN3, AFF4, ZNF419, LCMT2, BTG1, IER3, ZNF197, GVQW3, HOXA3, HSPA1A, SLC60A1, TMEM160, TPH1, MALT1, PTX3, FJX1, PPARA, CD83, BHLHE40, ZNF334, KLHL26, TMEM177, SP4, TSGA10, EPM2AIP1, EID2B, COPS9, ZNF70, STK32C, CCL7, RNF24, STIL, ISYNA1, CYP26B1, ZNF449, GSTT2B, TBC1D3H, RNF151, ZNF384, ARL17B, PXDNL, EGR1, POU2F2, RICTOR, RASEF, ZNF550, TOB1, STOX2, PRR7, ASAP1, PLAGL1, ACTG2, TSC1, RAPGEF3, RASGEF1B, VGLL3, LIMD2, KCNJ2, ATP2A1, ZNF772, SCNN1D, CCL2, USE1, GPRC5A, OPA3, ZFP36, AVIL, PNRC1, SOX18, OTUD1, TCIM, NFIL3, RIOX1, COX18, DUSP1, N4BP2L1, EPHA5, ZNF230, USP53, STK35, ETV3, RGPD2, FZD2, ZBTB49, RAB7B, KLHL10, FASTKD5, MIDEAS, MTRES1, ANKRD1, AEN, PTCD2, DAGLB, ZNF571, ARK2C, ZNF696, ABL2, EDN1, ZNF773, PHLPP1, IER5L, DMKN, ZNF343, LYZ, FBXL22, TNXB, CCDC167, RELB, ZNF319, SIX2, THSD4, FOXO3, SMIM19, MSX2, NKX2-8, FETUB, TAGLN, PRRG4, CRISPLD2, UBOX5, MTARC1, RAPGEF6, TAF4B, FBXO32, ZNF133, PIP5K1A, APOE, PIM1, MTERF4, GLYCTK, AOPEP, AMACR, UBALD1, TOE1, C5AR1, SLC35G2, SPDYE3, PYCR3, GPR75, HTR1D, GBP1, AVPI1, TENT5C, PLEKHM1, FOS, TRAF1, LUZP1, GPCPD1, MT1E, ANAPC10, TRPC1, DTD2, KCNH5, KLHL21, RNF168, KRT14, PPP1R3B, PELI1, CPT2, ARRDC3, YOD1, DOK1, DNAJB4, MRM1, CHAC1, SLAMF8, SLC9A4, SLC25A25, IFNLR1, SACK1G, FOSB, PCDHA9, EYA1, UGT1A6, TRIM36, ZNF627, GLIS3, TGDS, FLNC, IL17RD, BAG3, EBLN1, SPINDOC, ZNF572, CSF2, SAMD9, GPBAR1, RFX7, IER2, THRB, ETS2, ZNF695, SCIMP, CTH, PTPRC, KLHL41, CREBBP, GMFG, GJB3, NT5E, SLC19A2, ZNF830, JMJD6, ZFP62, FOXS1, ITFG2, C1orf74, FUOM, H3-3A, GRID2, TOB2, RAET1L, CYB5R5, SPRED2, UPK3BL2, ZNF34, RAPGEF2, PLAG1, ZNF501, NRIP1, PITPNM2, HECW1, SNX22, ZBED8L, PAXX, PCF11, KLHL25, NOG, ANKRD11, SLC6A17, HSPB7, CLEC7A, SIX4, OXLD1, TRPS1, EFNA1, SLC2A4, PET117, SYNE3, SRGN, RBBP6, IMMP1L, HAPSTR1, SCN1B, NBPF3, RASGRF2, HIC2, SPATA1, TMEM81, YPEL2, NR4A2, RBM15, RLF, ZC3H10, SPRY2, GPRASP3, FNIP1, REEP2, TNF, TSTD3P, EGR2, ZNF212, PCDH18, VAX2, ACTA2, GLCCI1, ZNF506, PPP1R15B, LAG3, GEM, HOXA11, CSRNP1, ELMO3, CXCL3, GBP2, P2RY11, SCYL3, ARID3B, CASZ1, BRINP2, CAPSL, CHKA, OR56A3, FANCF, KAT6B, ZBTB34, KAZALD1, TPGS1, MMAA, OXSM, SLC6A16, ZNF441, STXBP5, DOLK, SH3RF3, ARID5A, SPACA4, STARD8, NR4A1, TPTEP2-CSNK1E, CDC14A, IRF2BP2, ADAT2, SHANK2, EXPH5, HSD3B7, WNT2B, SIK1, ZNF333, GPRIN3, ZNF287, UBALD2, CLDN20, SATB2, DNAJB9, ATG9B, KLHL42, KLHL15, GCNA, CDC42EP2, BEND7, PDIK1L, PLPP6, CHIC2, ZNF77, CIRBP, RNF152, HILPDA, DEDD2, PGBD4, NPAS4, ZNF879, CES2, XBP1, ZNF699, ZNF397, FOXD1, ZNRF3, SLC9A1, UGCG, ZNF658, GRPR, HSD17B8, PDK4, LRRC37B, GABRG2, RSPH6A, HOXB8, GABARAPL1, NOTCH2NLC, IRS4, OLR1, FAM222A, PLN, IPMK, ANKRD46, LSM6, PEX7, LEMD3, NUP153, LRCH1, GORAB, TMEM121B, ANKRD17, TXLNG, ERMAP, GREB1L, CT45A5, ZNF239, SGIP1, MED7, SLC38A4, TBR1, FOSL1, ZNF396, MITF, TSC22D2, MEX3C, FGFBP3, RPH3AL, ZNF143, CLK1, KCNQ3, OVGP1, FMOD, ZNF628, MNT, C17orf58, INTS5, MTLN, QRICH2, MTSS1, PTPRCAP, ACADL, GLI3, NUDT22, PUS3, TNFRSF11B

Column: 41419_2022_5545_MOESM9_ESM.xlsx-Sheet1-Unnamed_4
Caption: Supplemental_Table_S2
Genes (235): NOTCH2NLC, DNAJC25-GNG10, NEXN, NR2F2, CNN1, KRT75, BMP8B, EFCAB13, TTLL1, GPR20, LIMS4, CDK5R2, ARL17B, SVBP, TPTEP2-CSNK1E, CYP11A1, FBXW8, PGBD3, MTARC1, TMEM225B, ACTR3B, FAM110B, COX18, POLE4, BOLA2, VCAN, GBP1, NKX2-5, CSNK2A3, CD163, RIMBP3B, S1PR3, ASPNAT, LGR5, UNC5D, ADAMTS4, ADAMTS1, H3-3A, TFPT, IZUMO1, NPPB, ACYP1, NPAS4, GAGE2B, KCNK3, FER, ACKR4, KRT17, UBALD1, TGM4, LOC102723655, PRR5-ARHGAP8, FMC1-LUC7L2, ACYP2, TERB1, TAGLN, KLRC2, CYTH4, OR2H2, SOCS3, ZNG1F, LILRB4, ACTG2, PCDHB8, MAMSTR, HYPK, ALKBH2, SPHK1, STARD5, OAS2, ETFBKMT, H4C9, SLC6A17, POC1B-GALNT4, PCDHGC5, CCL7, PRX, CMYA5, NOMO1, ASB2, OTOS, MAGOH, MEI1, IL11, SPN, AKAP5, HSPE1-MOB4, DIPK2A, CCDC122, TBC1D3H, DKK1, GAGE12D, LEMD1, PPM1L, MYL4, SPI1, PCDHGA5, ST14, AZU1, HOXB7, SAP30, MYO18A, C14orf39, EGR4, GBP2, RAB7B, SAA2, SCHIP1, IGF1, ANKRD61, PAXX, ADAMTS5, CFAP58, SYN3, CYP2U1, ZNF80, DNAH6, INSL4, B3GALT5, QRICH2, PLK2, VEGFD, CLEC12B, FGF7, PEX7, PCDHGB1, MED12L, EGF, VSIR, C19orf81, ITGA10, SGIP1, OXER1, SMIM38, HYDIN, MNMIP1, ZNF98, NOX5, GPBAR1, DMKN, SPARCL1, TTC32, LDB3, CRABP2, CHCHD7, PAMR1, FZD8, C4orf54, DAPK3, CDK3, SRGN, PCDHGA1, GPR160, WNK4, SNURF, SGF29, DUSP8, RAET1L, CYP2R1, CORT, NPR3, LRRC75B, MPZL2, CFAP65, ARHGAP32, TRPC1, GMFG, GATA2, ACSBG1, FOS, PET100, CHURC1-FNTB, LRMDA, REX1BD, TP53TG3C, ZNF430, MEST, ACTC1, IL24, GREB1L, PBDC1, EDN1, DUSP2, TCEAL1, TMEM74, ETV2, PPP1R12B, PCDH15, GOLGA6B, MGAM, NIPSNAP3B, ARTN, FLRT3, NR4A2, KRABD3, DDIT4, TCIM, RBM15, ANKRD1, EGR2, PALM3, PTPRZ1, CD69, ABI3BP, SH3RF3, IL12A, PLLP, DOK5, LCP1, IL16, MSX1, ZFP36L1, PDE6B, GPR157, PER1, GAD2, EPPK1, NABP1, EID3, LMOD1, EGR1, ZNF771, SLC27A3, LOC389831, GOLGA8N, NANOS1, FFAR3, FEZF1, HTR2B, HOXB8, CCDC63, ZNF747, SYCP3, PDCD2L, PCDH1

Column: 41419_2022_5545_MOESM9_ESM.xlsx-Sheet1-Unnamed_8
Caption: Supplemental_Table_S2
Genes (2322): PRKAB2, KPNA7, GPC3, MRPL1, ALDOC, ITGA2B, NECTIN4, ZNF114, MYZAP, PLCB2, CLPTM1L, EMILIN1, ZNF860, FAM131C, CXXC5, SUSD5, RORC, CDC123, TFEB, ADGRV1, ATP2A3, CYP1A1, SOCS3, HAPLN3, H2BC21, SSBP2, ADCY1, NPY2R, SHOC1, IL2RB, MFAP3L, ALKBH8, PHF21B, TEK, TRPM8, SLC6A6, IL33, BRINP1, H6PD, KLF12, CLCN7, CFAP58, MYO10, ZNF362, ZWILCH, SIRPA, SEPTIN3, SLIT1, KITLG, LIMS2, COL5A3, LFNG, PDE5A, RASSF8, TNFRSF19, GIPC1, DXO, VLDLR, PDE1C, HPCAL4, ACTN1, PPFIA3, P4HA2, OASL, CHSY3, ABCA13, ZNF292, NARF, PGRMC2, L3HYPDH, PFDN2, TUBB4A, SOX18, MASP1, RRAGD, HAVCR2, GDF11, TMTC1, INSIG2, TNFRSF14, MYLK3, LINGO1, NCF2, TNFAIP6, CIAO2A, HOXB5, COL17A1, ID3, SUFU, BCKDK, NEFH, AADAT, MAP7D2, TMEM200C, ROR2, UBD, ATG3, KCNK1, ZNF365, TGFB1I1, APOD, CDH23, S100A4, BCL11A, PRSS33, CHN1, SOX4, GRIP1, SVEP1, HSPA1B, GM2A, SRF, THAP9, RABGGTB, EOGT, PCDHGB2, ALDH1B1, PCDHA2, RIPOR1, SPARC, HID1, CDH8, TSPAN12, DIO2, LAMA5, GAS2L1, ITGBL1, PNO1, FOXF1, CD36, HLF, NFKBIZ, RGL4, PPP1R3B, UCP2, ZMYM2, ANKRD36C, DCLK1, SRP19, ZNF577, ONECUT3, PDE10A, HTR3A, MTMR2, ADD2, SDK2, CACNA1G, ITPKC, CD44, MISP, SERPINA5, SRSF5, NDRG2, UPK3BL1, USP37, PCNX2, GALNT2, CABP1, FAM234B, PLAG1, PDE9A, MSANTD3, RAET1E, CTNNA3, IGF2, DMXL2, ARHGEF16, NKX2-5, ZYX, ITPR1, HTR1D, PCDHGB1, C1orf198, CCDC62, RUNX3, FGD3, DLX3, PTGS1, SPRYD4, GPAT3, IGLON5, RAB37, CKB, FAM81A, CTNNA2, PNPLA3, KLHDC7B, MSMO1, NPM3, BMAL1, MRPL24, BCHE, PLSCR1, WDR81, SPATA31C1, ZBTB37, CNDP2, ANKRD62, HK2, DOK1, LMAN2L, IL17REL, NCKIPSD, CRYM, TUFT1, PDGFRA, RMDN2, GAR1, DGKD, SNTB2, SYNE1, SCX, FAM171B, FAM135A, IFI30, PDP1, PLEKHA6, CMKLR2, SMAD6, IGSF3, SRRD, MAP3K7CL, DEUP1, NCLN, ATG101, MMP1, PLA2R1, B4GAT1, CYP4F3, CCDC3, SLC26A6, UCK2, FHOD3, LRRC75B, TRMT1, ZNF510, SELENBP1, PCDH9, FCER2, GPR3, PMF1-BGLAP, LAMA2, RSRP1, DGLUCY, TMC6, NPIPB12, VASH1, CACNA2D2, OTUD3, ZFHX3, S100A2, ABCC2, CHRDL1, UNC5D, GPRIN2, CIB2, SLC4A7, CCNB3, PML, ZNF646, HOXC8, YEATS4, DDX56, KLK6, NCAN, CASKIN1, FAM162A, LAMP3, HCFC2, RFLNB, UPK1B, TXNIP, UTP3, TMEM217, PHF23, TP63, CLEC7A, ASPHD2, OLAH, MRPS15, MPP7, CXADR, IL1B, SIAE, SELENOM, MYLK, RAPGEF6, KIAA1549L, ZNF417, SYTL2, PHLDB1, PTGER3, HEPH, EBNA1BP2, TOR1A, DHRS3, TMEM59L, NETO1, ZNF81, ZNF251, WDR74, LYRM9, PMEPA1, TSHZ2, PTPN5, DYNC2I1, RABEPK, CA12, SYNE3, RRP9, KCNA1, FAM76B, PPP1R14C, FOXD1, PODNL1, CPZ, GAS7, EPC2, DEGS1, TRMT61B, KRT14, UBALD1, MANSC4, NBL1, MFAP2, HSPB1, PCDHGB3, PRELID3B, MYLIP, JAG1, DIPK1B, NWD1, SNAPC5, SYTL3, TGFB2, BCAR3, PHKA1, SLC4A4, IDH2, FLT4, ARHGEF26, DGKK, SPINK1, HMGCR, SFMBT2, GPM6A, DIXDC1, ACSL5, WNT5A, CCDC117, PALD1, MYT1, EFHD1, ATP6V0E1, SLC6A8, RYR2, ARMC3, C11orf86, HR, RGS4, FSTL3, JCAD, XAGE1B, NYNRIN, SLCO2A1, ADAM23, LRCH2, E2F8, GJA5, OSMR, CFD, C2orf72, LYST, EREG, COPS5, GRAMD4, PFKP, KCNH3, SLC38A6, CLMN, FMC1-LUC7L2, ARMC9, ARMC2, SEMA7A, PPP1R3C, CBX6, CPT1A, SH3RF3, DPAGT1, TMTC2, ABCA4, PCSK4, GRIK4, ERBB3, TMEM229B, EHF, TCL1A, LIF, NNMT, CACNA1A, RAB5IF, LMCD1, NDOR1, SRGAP1, BEND6, DHCR24, GNG11, NOLC1, ATOH8, EIF3J, GADD45GIP1, ARHGAP24, RHOB, HYDIN, NCALD, MAP3K1, MAP2K3, RANGAP1, SET, ANP32B, PPP2R2C, SEPTIN6, BNC2, KANK2, SC5D, PRSS2, DPYSL3, FREM2, PLPPR1, FBLN1, IFRD2, TNNC1, FBN2, TNFRSF9, GUCY1B1, SCUBE3, KLF2, CMSS1, L3MBTL3, PRSS23, ZNF727, RRAS2, DUS2, ADORA2B, NUDT4B, ACOX3, SCN8A, CLDN4, SVIP, PDE4B, ANGPT1, TPTEP2-CSNK1E, CFTR, TBC1D24, COL22A1, THAP8, TMEM132C, ABHD4, TAGLN, TNRC6C, CD59, CA4, PPP1R14B, PABPC4L, KCNH1, MINDY2, JUNB, RAB4B, SUN3, HRNR, SRPX2, LYPD1, FZR1, TMBIM1, APBA1, ARPC5L, NHP2, SRGAP3, GPR160, CCL26, TBCE, MPI, PDE4C, ISG20, DDI2, ZNF428, SERPINE2, GBE1, TLE4, ISCU, SLC18A3, JAM2, MRPS12, UBE2QL1, LIMS3, CXCL5, SLC22A17, AATF, GUCY1A1, MTHFD2, CDH15, GYS1, ADAM11, IFITM3, YEATS2, GOPC, ODAD2, LTBP1, CTCFL, AVPI1, PDE11A, ADA, PLD1, ZNF367, CDK7, EXOSC8, GLCE, ALPK3, JTB, ATF3, HSPB8, PABIR1, PEA15, OBSL1, MRTO4, MYB, JAG2, APTX, DNAI1, WDR35, STEEP1, CLMB, CCIN, PLCB1, MTLN, SLCO4A1, KLC3, DUSP1, FAM168A, ZFP62, KERA, CEP350, DENND2B, BTNL8, PLCXD1, NFKBIE, CA9, ANK3, SLC35E3, MITF, FDFT1, SMIM10L2A, ACY1, SRPRB, RND2, PDZD7, PCDH18, LLGL2, SLC1A2, TOMM6, TMOD2, HRK, ZNF227, TRIM2, SLC38A4, TMEM45A, CNN1, ATCAY, SUB1, HS3ST3A1, TGFA, ACSL4, CSRP2, CDC42SE1, CCDC92, PAX2, ADGRG6, MFSD1, IER5, OLR1, NOX5, FOXS1, APLP1, DSTN, PLOD1, ANKRD34A, METTL8, ZNF829, BEND5, PPP2R5B, NID1, FCGBP, GPR45, GSE1, PTPRD, HDIP1, ZNF48, CAPN5, IER2, PITX1, KHK, NDUFAF1, APBA2, ELAVL4, PTGS2, ARHGAP25, MRAP2, SLC35E4, CHRNA9, DPY19L2, SCHIP1, GABRA2, LDHA, SLC17A7, ARHGAP31, MTHFS, THBS4, SYT11, ZHX3, FHL3, IL27RA, ASPH, MLLT3, ABCC1, TSC1, SMPDL3A, FUT8, COL4A5, TMEFF1, PPFIBP1, ITGAX, RGS16, RPP40, RIMS1, SGSM1, SLC7A10, FOSL1, TSPAN33, PARM1, PPIF, FXYD7, GOLGA8N, ADAM12, BTBD2, KCNJ16, KDM4B, UPK1A, DGKG, CXCL14, BCAM, GSTM4, MRO, TICAM1, UBE2L6, NKD2, NQO1, TBC1D10A, SNAI2, CLU, TMBIM4, ACACB, ITPRIP, SLC9A7, LRRC4C, BAG2, NDRG4, ANXA3, SPR, GATA6, NELL2, ANGPT4, POLR2K, UNC5B, SEMA3B, PCGF6, TMT1B, LRRC20, MANEAL, GYG2, SMAD9, PNLIPRP3, KLHL41, NOTUM, BLACAT1, TMEM126B, CRABP2, TUBA1A, PPARA, WIPF3, PDZD4, ACP2, AP4S1, SLC10A3, ATOSB, DNAJB2, NFIA, SPTBN5, RAB2A, NCAM2, NID2, PLXNB3, TCAF2, NPAS4, DDX60, REEP3, CCDC33, MMP17, VASP, SERPING1, C21orf58, ATP11A, WNT9A, PDLIM7, HEXIM1, TOR3A, AR, ZYG11B, STOX1, NGFR, ADAMTS16, MEGF10, KRT80, PDE1B, OAS3, ZNF605, ATP6V1C2, SARDH, BMP8B, COL4A1, POLD4, BAK1, RIMKLA, ANKRD29, AFF2, DEPP1, MMP15, DDO, KCNAB2, ZNF436, GJD3, NOX4, NOP16, IKBKG, DOCK3, LCP1, TUBA1C, VPS45, SBDS, PLAT, SLC3A2, TUBB2A, HOXD1, WNT5B, PLOD2, MTCL1, EDA, SORCS1, ZFP36L2, TMEM176B, CRYL1, MYL6, HBEGF, DHRS13, GRAMD1C, PTPRG, NTRK1, SYNM, ARHGAP28, MN1, ZNF100, C1orf21, SERPINH1, NDUFAF6, DCAF4, UNKL, DPYSL5, ARID5B, KCTD8, PPP1R1A, MT1X, COA8, AXL, NDUFAF8, E2F5, ZXDB, SAA2, CAMK2N1, HOXC4, FST, CYP4F22, MMP3, SBF2, PIM1, GAREM1, GPRC5B, MPP2, TPM2, PCDHB8, LRP4, ACP6, BAMBI, ZNF80, KLHL15, MARCHF4, ARHGAP44, FAT4, RSPO3, COL14A1, PREX2, PLEKHG3, ARHGEF3, CGB3, DNAH2, FAM222A, NRXN1, UPK3BL2, PARP11, CAVIN2, EGR4, S100A11, KIF1A, SIK1, PFDN1, TYMS, ERCC4, FZD4, ADAMTS7, FIBIN, QTRT1, IER5L, GATA4, SAA1, CRY1, SCAND3, TENT5A, BAX, CLCN5, DPYSL4, PPP1R18, OXCT1, EPHA5, RTN1, FRMD6, LSM10, SERPINB4, BNIP3L, TAGLN2, CRACD, ACOX2, ERO1A, PRR16, P3H3, NOTCH2NLC, KCNN4, GADD45A, TMEM134, ACAT2, TSPOAP1, UPRT, MAGOH, GNG7, MARS1, WDR46, LIMCH1, ADAM19, ACADL, ACAD10, SLITRK2, THBS1, PAPSS2, COL3A1, FSIP2, FDPS, CALD1, BAIAP3, NR4A3, MAGEB6, BICC1, PTPRM, IFITM1, LNPK, BTG1, URM1, PEG3, HS1BP3, C6orf132, DCAF13, SORL1, PRELID3A, HMGCS1, FJX1, IFI44L, IL11, SMAD3, BIN3, RHEX, SLC9A4, STOML1, RCAN2, ZFP36, PDIA5, PIK3IP1, BHLHE40, MMP12, RCC2, ARRDC4, IGFN1, AKAP14, PAQR5, RASSF7, ZNF76, BBOF1, KIFC3, LRFN4, TNFSF9, GPN1, SORCS2, DHCR7, GXYLT2, SURF6, MDFIC, SEPHS2, COL26A1, BOK, EPHX2, SEPTIN14, TMEM154, NUAK2, PLEKHG5, RIMS4, COL11A2, GABRG1, ECHDC1, NUDT9, YPEL1, CCN3, IFFO2, SYT16, ENO3, GCH1, PHETA2, SERPINB1, USH1C, MRPL58, MAGEA10, FRAS1, MAML3, ZMYND8, PRLR, SLC7A5, ARHGAP20, PI15, BACH2, RTN4, SRM, PHOSPHO2-KLHL23, ADCY9, SLC43A1, AOPEP, NT5E, DET1, PTPRH, ALYREF, VWA7, TMEM176A, SAMD14, MAP7D1, NTRK2, DAPK1, UBXN11, PSG5, ZNF16, POP5, PSAT1, ZNF713, AFAP1, UST, DBI, RCN1, TCF7L1, CAMK1G, IGFL3, ZNF184, KRT16, ASAP3, ABCA1, CLUL1, TGIF2, ADAM28, ALDH3B1, UBE2A, PHLDA1, ARLN, TMEM231, NBEAL2, TACC2, BEND4, MVD, FRMD8, FGD6, ATP8A1, GCNT1, ZSWIM7, IL1R1, EGLN1, GPC1, CPS1, UCHL3, BMPR1B, ISLR2, ASB9, PPM1L, ILKAP, NR1D1, PRKAA2, KIF19, TPI1, MUC3A, IGSF1, CDCA7L, ZNF736, OLFML2A, PIP5K1B, DOP1A, SLC2A4, INPP5J, FOSB, NLRP10, NOL7, FRRS1L, CLK1, EVA1A, MRPL20, NFU1, PLAGL1, MEPCE, PDE3A, GPATCH4, CNKSR3, AIG1, PPIC, CNTFR, CCT2, RBP1, TJP3, PLPP4, PTPN7, SP4, EMP3, PLP2, ZDHHC11B, ACYP2, IER3, TOE1, PITX2, PCK2, RBM33, PRIMA1, RND1, INSYN2B, CLVS2, SLIT3, ELMO1, CPNE2, SIL1, CCNG2, MMP24OS, C1QL1, LETM2, PPP1R1B, DAPK2, ST6GALNAC3, ARSJ, CPXM2, NSDHL, COA4, DENND3, SLC30A2, COL6A3, TMT1A, DNAJB13, PAG1, TUB, PRPH, KLF16, UACA, F13A1, GPER1, PLTP, TSPAN7, MSX1, ARHGEF17, FOXC1, PILRB, KCTD19, GRIN2A, IGSF10, PEX6, SNAPC3, GRIN2B, MAFF, KRABD3, ABCA3, HSD17B10, ENO1, ERG28, ALDH1A1, NF2, IQCJ-SCHIP1, NANOS1, GLCCI1, INSIG1, RNF152, OTUD7A, PLEKHH2, ZBED8, THEM6, RGMA, CPED1, PPP2R2B, ANKRD6, SPHK1, TATDN1, OVCA2, GGT5, SNCG, RAP1GAP, ABCD2, KTI12, KBTBD7, SRSF8, PPFIA4, MATN3, ELF3, DUOX1, SCNN1A, CALM2, GALNT16, SCN1A, RARA, ASXL3, SDC2, GAD1, CFAP298-TCP10L, PPM1D, LAT2, ADGRB1, C1QL4, CDK14, ANTXR2, MT2A, TAF13, NGDN, SETD9, LRIF1, GNE, PMP22, CCDC180, SP110, TCEAL5, RAPGEF2, SLC30A3, NOTCH1, REXO2, F10, CACNA2D4, IQGAP2, PIK3R3, TRMT10C, ACVRL1, ZNF420, ITIH5, ITGB4, TMEM192, ABCA2, CSTA, SLC16A2, OGDHL, ANXA8, NPHS1, DKC1, RAG1, UBALD2, SORBS1, SPINT2, KLF10, DHTKD1, POLR1G, BACE1, ACTR3, SEMA3A, ARHGAP39, SEMA5A, SYN3, TMEM97, CXorf49, PCDHA6, TMEM145, CHRM2, OCLN, PLEK2, RAB3D, BAALC, ODC1, GTPBP6, EDNRA, WDR54, MYH10, EIF2AK3, SH3BGRL3, NRG1, SNAI1, RBM12B, HPS4, SPAG17, GLS, LOXL2, EPHB6, GTF3C6, RARRES2, MFSD2A, RRS1, PDE4D, TPPP, GPLD1, HOGA1, NEFL, NGEF, PXYLP1, MYADM, MMP19, ABCB8, ACADSB, CDH7, CGB8, PRELID1, CREBRF, SOX2, CGB5, CDH4, P3H2, SDK1, DNAJC19, CACNB4, DDX23, EDN1, COL16A1, MAN1C1, STRAP, NOD2, BMP2K, ELAPOR1, MYO7B, CRISPLD2, KCNJ2, UBL4A, CASS4, KCNJ15, CCDC92B, GAPDH, EEPD1, INHBA, MARCKS, CDC42EP1, FBXO2, PDK3, AKIP1, COX14, CITED2, STYXL1, NTN4, UBN2, TMCC1, IL24, MYOM3, TPM1, BMERB1, NKX3-1, TTN, EFNA3, SOX17, ALG14, CCNJL, EMG1, HSPB3, INHA, R3HDM2, CETN2, ZBED11, SFN, TAFA5, FKBP5, RAB32, H2BC12, MAL2, SYT7, RPSA2, EGLN3, CRLF1, IGFL2, HMCN1, ILK, TSSC4, MRPL9, SH3PXD2B, TPST2, ARHGEF37, STMN2, ADCYAP1R1, AP1M2, ARG2, RNF207, HLA-DRA, XRN1, COL9A3, PRKG1, RAB38, CLIC1, BOP1, TRAF1, SNAP23, LDHD, CYP2R1, MAT1A, AGAP5, TREM1, TTC39B, PSMA5, SLC23A2, ANO8, SRGN, CLTCL1, AGAP2, PSMG1, PKHD1, MATK, SHANK3, MICAL2, ETS1, TNS4, MSX2, POTEG, GLIPR1, MAPK11, CRAT, ATP6V1H, FGD5, THBS2, FYN, YDJC, CYP4F11, ZNF793, DUSP7, TXNDC16, IL7R, KCNQ3, LIMA1, LPIN2, SLC9B2, GDF15, SLC22A15, VASN, C16orf89, APOL6, MAN2B1, RAPGEF3, RAB3B, B3GNT3, IRF1, ZNF248, LGALS3BP, CDH2, TLE1, SRP9, METTL1, PARVG, RAB26, CDCP1, S1PR2, PFKFB4, ME3, SYNJ1, SLC16A3, GLI3, ARHGAP26, ZSCAN23, LDB2, DTX1, TMEM17, TCF21, SNTA1, MYL12B, LMLN, TUBB6, BLOC1S2, ABCB5, DDIT4, PLPPR4, BEAN1, NXT1, ASTN1, VWF, SFRP1, CDK18, RTL5, AK9, CAMKK1, HOXB6, OPRK1, ISM2, OCIAD2, CDH11, CMPK2, STX10, TMA7, TMEM52B, CCDC9B, CNTNAP1, NPR1, LYPD6B, PRKN, POLRMT, ADGRE1, CMYA5, LRATD1, SLC9A5, FSCN1, ARL17B, MLLT11, EPAS1, SPOCK1, SLC1A1, TTYH2, MGAT5, SLC19A2, ANOS1, PLEKHH1, MICA, TNXB, CGREF1, SLC30A1, CP, HOXB13, RGL1, HS6ST2, NTMT1, PEX12, POTEB3, ANKRD30B, ZNF181, PCOLCE, EPHA3, NEXMIF, PTS, RARB, P4HA1, RASGEF1B, COQ7, IFT70A, ASMTL, STC1, DPM2, MTMR4, PCDH7, ADAP1, RASSF4, CARD19, PLPP3, MRPL14, PUM3, CSTF3, ZNF703, MBP, SMIM1, PC, MGAT3, CPNE5, NRCAM, SLC7A8, CELF2, NIPAL4, NBPF1, THSD4, EIF4E3, ATP2B4, IFI44, SLC7A11, SCAI, RDH11, ERBB4, TNFRSF8, MME, GABRR1, SYNC, HSPA1L, ITM2C, GASK1B, TMC8, YARS1, ANO9, NEXN, PLEKHF1, SYT4, KLHL38, TXLNB, SYTL5, ELMO3, CD70, ABCA7, GRAMD1B, CCDC85A, LTBR, CSMD2, ATP8A2, PTCHD4, THY1, NSMF, BCL6, STXBP5L, ISLR, FGF1, ONECUT2, SGSH, PTCH1, RRP1, DAPP1, R3HDML, CAP2, S1PR5, B4GALNT4, SYT2, AGBL1, JPT1, NUDT2, LAMC2, FNBP1, OLIG2, BPIFB4, FZD2, SHANK2, TNFRSF1B, PNCK, TRIM47, PDE8A, PEG10, HYPK, NAP1L3, LONRF2, RASGRP3, CD300A, CXCL10, CADM3, WDR17, HOXC11, ERVMER34-1, TF, KLF7, ZMAT2, ZNF471, RAET1L, TMEM208, SPRED2, LAMA4, STING1, PPP1R16B, RIPOR2, PRR36, ZMAT4, OR51B5, VWA5B2, NDUFAF2, GAP43, LYSMD2, EPHB3, HDAC7, TCIM, PGAM1, GAGE12D, FHL1, CXXC4, ZNF445, STAC2, SCEL, NPFFR1, H1-4, PDGFB, SNRPA1, SIPA1L2, MMRN2, PID1, PCDHB6, CORO2B, WNK2, NME7, PNMA3, CGAS, NRXN3, RAPGEF5, C5orf46, LCTL, S100A16, RORA, SAMD12, NDST1, LAIR2, PCDHB5, KLHL29, CACNA2D1, LOX, SEMA5B, ZNF772, ZNF154, DHX32, MXD1, BCL2L11, TMPRSS3, BTBD19, FOXO4, ICOSLG, DYSF, RIC1, TLL1, FARS2, CA2, CLOCK, RAB27B, AK4, SCN4B, APOBEC3B, TRMT11, DOP1B, SULT1A1, HOXB7, EFNB3, ITGB1, PCDHAC2, STOX2, C21orf91, PRR5-ARHGAP8, FRMD5, PGK1, TANC1, PPARG, C1S, FAM78A, ADARB1, TTC8, BST2, SETBP1, SASH1, LCOR, ELOVL6, C3, CNIH3, DENND2A, PCP4L1, COXFA4L2, SLC2A14, SLC1A3, GALNT12, SNCAIP, ST8SIA1, TARBP1, VWA1, SEMA4B, STRA6, SMIM10, SEMA3F, LRP5, FOXP1, GABRB2, MAOB, ESRRG, ADAMTSL4, EBF2, NDUFAF4, OAS1, MRAS, KCTD11, ZNF706, CGB2, KBTBD11, ATP10D, TNFAIP1, PLD2, MAPT, ITGB8, TMEM165, DDHD2, DCBLD1, MIDEAS, TUBA4A, LPAR5, DCLK2, VSTM4, ARPC4, ERP29, TTF2, PCSK1, FA2H, PRORP, CBX2, SLC29A4, PTPRS, GPR85, KRT17, HMGCS2, SPARCL1, UNC119, SOCS7, TM4SF18, CTPS1, SYNPO2L, TTC28, TBC1D9B, CFI, DNAJB5, ALKBH5, CYP51A1, COL1A2, INSYN1, IFIH1, STYK1, SCD, DPM1, LOXL4, NPAS2, CABLES2, GPI, WWTR1, FHIP1A, CAV2, RUBCNL, ADGRG1, AZGP1, ZXDA, KLRC3, ADAMTSL1, SLC29A1, PCYT2, LRRC7, ASIC3, ZNF225, TUBA3C, TXNDC2, SLN, COL18A1, LTV1, ITM2A, ASNS, TTLL6, DPH2, IFI27, SPATA6, HAT1, ZNF322, ARHGEF2, FMNL2, NECAB1, PNP, ADSS2, PLIN2, CD58, SLC6A15, GNAZ, NDRG1, FHAD1, REEP5, DENND4C, ADAMTS2, PSMC6, ADGRA2, ERF, ALDOA, DENND11, BMP4, OLFM2, MICALL1, PDE4DIP, PACSIN1, DZANK1, ATN1, KREMEN2, SMIM30, PLCD4, PARN, ZNF639, PHLPP1, MYC, ARFGEF3, LRRC75A, MAP2K6, ASIC1, PRKCE, FNDC4, KREMEN1, FRMD4A, WSCD1, ZNF573, GTF2H2C_2, ADGRL4, SESN2, KAZN, SYNGR1, ZSWIM5, CARD14, TUBA1B, POLE4, EHD1, GSTM2, SCIN, TAX1BP3, LGI3, TRIM9, GABARAPL2, ATP1B2, C1RL, NUPR1, MROH6, PKIA, ANXA8L1, PALMD, NCS1, FAM8A1, CDC42EP2, THSD7A, ZC3H12A, RUNDC3A, MAMLD1, PREX1, SPIN2B, TRAF4, SLC27A6, FGF10, PNRC1, MPZL2, RNASE4, EIF5A, TP53INP1, ATF7IP, HOXC9, AQP1, TBX3, CTNND2, PPAN, SIGIRR, ACTN3, CACNG7, HK1, FBLN7, GALK1, TSHZ3, C8orf58, IL32, WLS, EGFR, CGNL1, NUP210, SPAG4, NR4A2, COL1A1, ARL8A, TRAPPC3, CFAP57, MEGF6, SARM1, KLRC2, UBASH3B, SPATS2L, NFATC2, ZNF616, TIMP1, HIF3A, ANXA9, RNF157, PDK1, THOC5, KCNJ3, CD83, GADD45B, GALNT7, ZNF566, MELTF, E2F2, TRIP10, TGFBR3, SERPINE1, C3orf18, CFB, MET, VKORC1, ABCG1, CLGN, MANSC1, RASAL1, POSTN, SINHCAF, PIK3R1, NEK10, ZNF25, KDM4C, IRS1, FZD8, PNMA1, TNFSF15, MDFI, GFPT2, DHRS11, ACVR1C, CISD2, AVEN, HS6ST1, TNFRSF11B, NDUFS6, SLC1A5, EFNA1, TMEM74B, NPC2, GALNT15, GNAQ, HECW2, NHS, CCDC102A, PPP1R3E, CXorf49B, TMEM38A, ARL6IP6, TBL1X, DAPK3, MRPL52, PDCD2L, SCG5, MAFK, HSD17B7, CDON, ESRP1, LOC112694756, FKBP1B, NOS1AP, MR1, PARVA, NKAIN1, SNCB, TNIP3, KCNIP1, DNAH17, CERKL, HERC3, SH3GL2, ID4, CDR2L, LRRN1, CNN3, PANK2, CLEC3A, CRYAB, USP43, CCKAR, ZNF335, HOXA10, HNRNPH3, SPTA1, TBX18, SERTAD3, SLC5A3, EVI5L, TMC5, F2RL1, ZNF264, NME4, DISC1, RAD18, SELENOS, ZNF395, STEAP3, P2RY1, IDI1, RCOR2, MYH15, NUDT10, CACNA1I, SQLE, RUNDC1, KLF5, PROS1, STMP1, RALGAPA2, ELAVL2, TPD52, KCNA6, KLHL26, NAGK, KIF5C, ITGA2, EPYC, HPCAL1, CFLAR, CCDC136, ZCCHC14, LRP3, PLCE1, KAT6B, SLC8A2, HDGF, MAGOHB, ZEB1, TLE6, NEBL, AGPS, PDGFA, FAP, KRT18, CHAT, LYPD6, PBDC1, EPOR, AKAP6, JUP, LAMA1, DCUN1D5, TSR3, HMCN2, MS4A15, CRIM1, FBLN5, MYL10, SLC46A3, MT1E, ACBD7, ITPR3, SLC6A9, NSUN5, TRIL, GDF7, OCA2, ALPL, ARHGDIB, SLC38A2, TBPL1, KCNF1, CPAMD8, PIK3R5, CBY1, DUSP8, SLC35G2, ERCC6L2, RRP12, ME1, BAHCC1, CNKSR2, AXIN2, WNT3, FRY, ATP2B2, CCN1, SEMA6B, MMP16, TBC1D8, C1R, GNG2, PRKCA, CCN5, CYP24A1, C14orf39, PIK3AP1, TMEM86B, MT1G, ALDH2, PFKL, GALNT18, AIF1L, WASF3, RAPGEF4, CLTB, TMEM37, NAB1, MYLK2, KCNK5, SEPTIN4, GAS6, DPH3, ENO2, MBOAT2, ATP7B, TCEAL2, PCDHGA11, TNFAIP2, FILIP1, MRPL33, KANK3, RRP36, TRIB1, HSPB7, C1orf216, ARHGEF25, PFKFB3, ACKR3, PIANP, MRPS21, CCDC69, HTATIP2, ENTPD8, CNNM4, ITGA1, GLRB, SHC3, TIAM1, CNPY2, TTBK2, NAPRT, SLC39A3, PKIB, HOXB9, SNX10, SLAMF9, CR2, ITPRIPL2, C12orf75, RBM47, ZBTB47, GOLGA6L7, SPP1, ADORA1, POLR1C, AMIGO2, FOXO1, SEMA3G, LPCAT1, ZBTB3, GVQW3, LDLR, PSMB9, SEC16B, PAWR, LTBP2, ZCCHC2, ODAPH, SELENOP, GBP1, PLCG2, RPL22L1, ACTB, LEFTY2, ARID5A, FRMPD1, FLNB, STXBP3, HPSE, GPC4, SULF1, SCRT1, TENT5C, PTPRN, HOXA11, PSMC1, ITK, PCDHGA4, MRPS7, NUMBL, REEP6, HLA-DQB1, TNNT2, IFITM2, QRFPR, BNIP3, RFPL4AL1, COBL, SULT1A2, DCC, CDH10, WDR77, SHROOM1, MAST1, CYP2S1, CPE, FAT3, ATL1, DCAF12L1, ARMCX4, TP53I3, HHAT, DPP4, EPB41L1, EIF5B, HNRNPDL, COPS9, FGF11, SLC6A12, ACVR2B, MTSS1, SEMA4D, BTN2A2, FPGT, KCNN1, NTNG2, ZNF512B, DOCK6, PTPRF, GTPBP4, PABPC1L2A, G0S2, MOV10L1, ASCC1, PLEKHO1, NPTX2, DDX49, BLOC1S3, SEMA4G, CES3, KIRREL2, LMTK1, SPATA31H1, PCDHGA5, GRID2IP, SPX, ANKRD28, JPT2, VAT1L, PADI3, ANO4, CHST3, SERTM1, SERPINF1, MFAP5, ARHGEF40, ARRB1, DNMBP, COLEC12, PRXL2A, BEND3, CYTL1, ARHGEF4, GSTM1, PTPRJ, FAIM, MED12L, HLA-DMB, PPP1R13B, NOS1, BEX1, PCDHGA1, ORAI1, PADI2, ZNF776, SERPINA1, MARCHF2, RDX, ZFYVE21, SMCO4, SESN3, LMO7, CSDC2, C6orf15, TENT5B, HHIP, NAALAD2, RGCC, COL13A1, NMI, NME1, DCTPP1, NKX2-2, DGKI, CGN, ADAM22, MAFA, CSRP3, DUSP9, PTHLH, TMEM63C, TGIF2LX, C1orf115, TRPM2, PIAS2, RAB6B, KRT75, TNS3, TRERF1, TMEM255A, ADAM15, MYO18A, ENPP2, PDLIM5, NKD1, TRAPPC4, PSTPIP2, AMPD3, SHISA4, PTGES, SMOC1, BCAR1, IGFBP3, RTKN, SAMD5, GPR153, SRCIN1, RIMBP2, ULK2, DTYMK, ARHGEF6, DCHS1, IGFBP5, RNF144A, DTNB, LPL, EPPK1, PRKACB, CPOX, NCAM1, IQSEC3, ALKBH6, COMT, COL11A1, MIMS1, GNAL, DBNDD1, DEPTOR, KYNU, ZP1, SFT2D1, TOX2, ATF7-NPFF

Column: 41419_2022_5545_MOESM9_ESM.xlsx-Sheet1-Unnamed_12
Caption: Supplemental_Table_S2
Genes (232): GRIN2B, CREG2, MYLIP, RUNX3, EFCAB10, PDZK1IP1, ART3, SAMD14, DZANK1, CCKBR, ATF3, GAD2, TNK1, LAIR2, ZNF773, C5orf58, ZNF738, NFIL3, SLC38A1, NOMO1, CEBPB, PTX3, SPI1, HYPK, PDGFB, CCN6, PIWIL4, TYRP1, ALS2CL, C15orf61, TCL1B, UMODL1, RAB39B, PTGS2, MTHFD2, SH3TC1, CEMP1, ETFBKMT, OPRM1, EIF2AK3, C22orf42, MT1E, LY6G5B, ATF4, TAGAP, JDP2, MIOX, SGPP2, TMEM52B, CHRNA9, ABCG1, TRIB3, ATF7IP2, ELSPBP1, OR4Q3, TMEM200C, CRACDL, GCNA, NAV3, GAS1, CCDC63, MKX, PXK, CEP290, CAPS, KRT34, CYP11A1, GSTT2, PNMA5, ABCA1, WNT9A, MYL5, MICOS10-NBL1, ACP7, TIPE2, BIVM-ERCC5, BCL11A, GAL3ST1, SLCO1B3-SLCO1B7, PEX12, DDIT4, DDIT3, SLC38A4, AJAP1, ALDH1L2, TRPC1, TNFSF15, PSPH, FBXO48, EVI2A, SESN2, RIMBP3B, FAM156A, TESMIN, TCP11X1, ATF7-NPFF, BCL6, CCDC180, LDHAL6A, TUBA3D, NPAS4, TDRP, HOXD10, APOL6, FAM167A, GARS1, TXNIP, ZNF816-ZNF321P, FAM50B, SLC3A2, HOXB6, ABCB5, ENTPD8, PMF1-BGLAP, PLEKHF1, AGBL3, STAT5A, TRAF1, PCDHGC5, TRPV3, ASNS, MBLAC1, PRR19, TBC1D3H, C6orf132, ITGB1BP2, IRAK2, EGR1, SENP8, ACSBG1, SRGN, TUBE1, GPR42, CCL4, DEPP1, CD248, NLRP10, RAET1G, SLC4A10, HSPA1B, ADAMTS5, EPHA6, EGR2, INHBE, LYZ, ALOXE3, PTGER3, GPR68, PLEKHD1, FAM107B, RNF32, CEBPG, STON2, GPRIN3, SPX, ADM2, MLPH, STX11, CLDN4, PSTPIP1, VLDLR, HERPUD1, SLC1A4, RUBCNL, RETREG1, RIPPLY2, OLR1, PHYHIPL, ECM2, EFCAB8, POTEG, MTCP1, ANKRD11, DDI2, BMF, XBP1, VEGFA, GDF15, S100A9, CHAC1, CTH, GDNF, HOXA5, EDARADD, SBK1, TP53TG3F, WDR97, SCIN, DUX4, HES1, MAP3K15, ANO2, RYR3, PSAT1, AREG, OXGR1, TSC22D3, BOLL, ZNF419, FMO3, CRYBB3, PHACTR3, TRIML2, PMAIP1, HTR6, LRRC66, IL11, RASGEF1B, SLC6A9, MEI1, KLLN, ISL2, SLC1A5, IFRD1, FGF21, KLHL26, SYN1, SHISA2, NKX3-1, JUNB, GPT2, TGM4, MT2A, LMNTD1, POC1B-GALNT4, UGT2A1, NIBAN3, FUT1, TMEM150A, GRHL1, BIRC3, SGSM1
